Paper: PMC6189186
Source: Rummagene, which extracts columns of genes from supplementary tables. Genes are given as human symbols even where the study used another organism, and not in the table's order.

Column: 41467_2018_6331_MOESM4_ESM.xlsx-Sheet1-Gene
Caption: Eighteen somatic mutations (56.4% of the total 39 detected variants) were present in only **1**  Supplementary Data 1
Genes (21): PDGFRB, UCHL1, KMT2A, TET2, ROS1, ERBB2, TAF15, TP53, SYK, ARAF, KDR, VPS35, DNMT3A, BRCA1, NOTCH3, SORL1, BRCA2, RET, SETX, LRRK2, EIF4G1
